Source: Rummagene, which extracts columns of genes from supplementary tables. Genes are given as human symbols even where the study used another organism, and not in the table's order.

Genes (26): ANO10, ANXA8, ARL9, DKKL1, FAM50B, FXYD5, FXYD7, GJC2, IFNA21, ITGA3, KRTAP24-1, MESD, MYCN, OR8B8, PANO1, POLM, RDX, RPS12, RYBP, SLC22A6, SMC6, TAF1B, TTC32, ZNF433, ZNF676, ZNF90
Column: cancers-13-01109.nxml--mRNA
Caption: significantly correlated lncRNA in Figure 7A (LINC02553, AL591845.1, and AL163541.1) with all expressed genes (**Table 2**)  Correlation of significant lncRNAs with all gene expression. LncRNAs that were significantly correlated with mapped BAVT: LINC02553 with Cutibacterium Acnes, AL591845.1 with Pusillimonas sp., and AL163541.1 with Orgyia Pseudotsugata, were latter correlated with gene expression to understand the possible association between both expressionsMIR4539FXYD7ARL9KCNQ5-AS1ZNF433MIR933FXYD5OR8B8MYCNOSRYBPRNU6-69PSLC22A6ANO10PANO1LOC642366POLMSMC6MIR4733ZNF90TTC32VTRNA1-1MIR466IFNA21DKKL1MYCNMIR5582TAF1BRDXRPS12KRTAP24-1PDCD6IPP2GJC2ITGA3ANXA8MIR3944MIR3126ZNF676FAM50BMESDC2

Paper: PMC7961894
